Paper: PMC8786837
Gene lists read by software from the paper's tables and supplementary files (Rummagene). Names were converted to human gene symbols, whatever the organism studied; row order is not kept.

Column: 41420_2022_818_MOESM2_ESM.xlsx-Table_S1-Supplementary_Table_1_gene_lists_for_Figure_1A; 41420_2022_818_MOESM2_ESM.xlsx-Sheet1-gene_name
Caption: increase in the expression of 734 genes after treatment with apatinib (Fig.1A and Table **S1**)  Supplementary Table
Genes (678): KCNQ5 RSBN1 HK2 UBE2Q1 MOB3B P3H4 RGS2 CRELD1 PIK3R1 SH3D19 TBC1D2B BAMBI RGPD5 RGS19 BCL7A PGPEP1 AP2B1 LYSMD2 MEX3D RASA3 ZFHX4 SUSD6 SFT2D3 DNMBP ANKHD1-EIF4EBP3 PARD6A TMEM87B RBM47 NCEH1 CCNB1 EHD1 NBPF26 WDFY2 PTX3 SYNM ZC3H12A IRF2BP2 SORL1 RAD54B RPGR RAB11FIP1 MLKL SH3BGRL3 PLCXD2 MPP2 CPOX LPCAT4 YJEFN3 TSPAN9 HMGA2 FICD STX12 PLAT ARK2N HSPA2 B4GALT6 TMC7 SP9 MYD88 AFAP1L1 LARS2 CD274 ATP11A LAT2 PDS5B IDH2 ST3GAL1 EVI2B SH3BP1 SMAGP LIMA1 FAM131C ENC1 HGH1 GRAMD1B STX1A SKP2 RNF166 LTBP1 SOWAHC HEBP2 CEP192 LAMC2 ALG2 TMEM231 OAF CDC25A ASB13 SEMA4B IER5 AADAT CCDC88A SHC3 RGL2 CSRP1 ALKBH6 PODXL ITGA2 PSPC1 FSTL1 TRMT13 MLX SPHK1 HSPA8 FNTB UNC119 FRMD5 ITGA10 ARHGAP18 EHD3 SULT1A3 TMEM51 ARHGEF18 RBM14 TTI2 ARPC5L GPRASP2 LRFN4 SREBF1 LRRC20 KBTBD4 CHST3 FAM111B ODC1 CDCP1 PGP PTPN3 IFI16 SH2B3 SHB TNFRSF25 VEGFC CXorf38 FBXO27 KCNQ3 SLC25A17 PPP1R18 CD59 ACOT7 PKIA SLC25A23 ZNF185 ZFP36L2 MED18 FHOD1 RASSF8 ANKRD13A IGF2 HAS3 GAMT CKAP2 TNFRSF11A PHLPP1 SEMA7A PARP9 CHEK2 PLEKHA5 SPSB1 CCDC107 RRBP1 SPR IMPDH1 NR2F6 GBX2 CARD6 C10orf90 ITPRIP ACSL3 CCDC149 C1QL4 C21orf91 CBX8 EEPD1 RAP1GAP2 FAM20C TRIM38 C12orf75 XYLT2 PPP1R3D KREMEN1 MT-ATP6 SHISA2 FIRRM HPCAL1 RBM12 TOP1 EBPL EEIG2 TP53BP2 DNTTIP2 ABCA1 KRT18 DTX4 SACK1G PCDH10 CEP63 SPART GBP3 SUOX THEM6 TTYH3 CHST7 IER2 DDX51 HSPA12A IL4R OAS1 SLC52A2 WWTR1 ANGPTL4 FER UGT8 LPCAT3 HIP1R TWIST2 RGS20 FAM234B COL13A1 SPATA13 SH3KBP1 CDH4 THRA TMF1 PHLDA2 MBP NIBAN1 HSPA4L AGO2 DDX10 CD44 SMO JCAD GFPT2 SLC45A3 HES4 NBPF20 SEC24D SIRPA RAP1GAP AMD1 POLR1G DIPK2A RNASEL MAMLD1 MAP2K3 LDLR TSLIG3A CLMP PHLDA1 ZNF385D C2orf72 FAM50B SIMC1 OSBPL5 MORC3 LEO1 EDEM3 NCS1 IER3 RBMS2 PTER ZNF804A SDC1 WSCD1 PDXP GRK5 RBM38 LRRC8C PRKCD IL6R VPS54 MYO9B SAMD4A FAM131A PRKACB CTSL C1orf21 FHL1 KCNF1 SLC9A7 DDAH1 BCL2A1 GNB1L FBXL19 REPS1 NSRP1 CACNG7 STX10 POP1 NT5E MT2A AURKA EML6 KRT15 CD68 DMWD ABHD16A CARD19 SLC61A1 F13A1 PSD3 ITGB5 HPS3 CD47 FOXA2 DOLK ACACA SLC66A2 NR2F2 PCDHGC3 PLXNA1 DEPDC1B GPR3 PLAUR ADAMTS1 FAM110A GPSM1 SGSM2 OTULIN SACK1D FAM81A ACSS1 CORO2B CLIC1 GPATCH2L TPBG HSPA1B ITGA3 C10orf88 TAOK3 FAM89B ESAM GLRX ASIC1 STK39 RABGEF1 PAQR3 ODF2 BRCC3 CREG2 ZFP36 MT1X ANKS6 EHBP1L1 EPS8L1 TRIB1 RIOX1 TRPA1 MYL12B GPATCH11 CDH24 DUSP7 GATD3 ANKRD9 IL1R1 KCNN4 DAB2IP TGM2 AMPD3 H2AC6 CEP170 C1QTNF1 CBX6 BFSP1 DUSP4 FBXO33 SCARA3 ANTXR2 TUBB4A FOSL1 LTBP2 TM4SF1 ATG7 ZDHHC18 RUNDC1 RAB3B DAP ST3GAL2 TRAPPC12 TOR1AIP1 TLN2 DDHD1 CCN2 CDC20 SNX21 SPRY2 PHACTR2 SPICE1 MAP4K4 MFSD2A SLC10A3 PXN BRIP1 MEIS3 CREB5 PLEKHJ1 FJX1 HOXB8 GJD3 CDC34 HORMAD1 RIOK2 ETV4 TECPR2 ITPKC PGAP6 NENF CLMB RPUSD1 SCD RFFL FOXC2 P3H3 EFNB1 WNT7B ADCY1 FBN1 IL31RA YRDC TRIM34 OTUB2 NKX3-1 MAN2A1 TMCC2 CEBPB LRRC8A CNNM4 KIF20A PPM1F OSR1 CITED4 ELK3 PHC2 ZEB1 EIF2AK4 COQ10A GEM PLEKHM1 PITPNC1 BRIX1 RIN3 MTF1 ZNF771 LCMT2 ST3GAL5 GPR137B ORAI2 BTN2A1 ICA1 ZNF710 ITGB4 VGLL3 IGDCC4 RPIA LIMD2 OXNAD1 CLIP2 CHST2 URGCP-MRPS24 KIAA1549L FASN RGMB GHDC CCNQ CPNE2 H2AX ELL2 TAF12 TRIP11 FXYD5 PGM3 GCNT2 ALOXE3 PWWP2B PIGX HBEGF FA2H EGR1 TRANK1 SAPCD2 TMEM245 TAF10 HOXB5 ZBED1 NRARP GALNT4 ENTPD7 MED17 SLC67A2 IFITM1 XDH FBRSL1 FADD EFHD2 BAHD1 GLTP MC1R OPN3 ARL4C ABCA2 TNFSF12-TNFSF13 PLS1 ADRB2 MYPOP ITGA6 NAV3 CBR3 INPP5A SLC37A1 MICB EXTL3 CCNJ SNIP1 BCL2L2-PABPN1 ANPEP RGPD8 SFXN3 FCHSD1 S100A16 B3GNT2 MED12 CHCHD10 RIN1 UBE2C MDFIC ITPR1 DUSP5 MSX1 SLC67A1 BRI3 NUP54 FZD8 CLP1 WRNIP1 CIP2A SAC3D1 GNG4 BPGM SOCS3 DKK3 CNP CSRNP1 IRF2BPL SMURF2 BTN2A2 EMP1 AQP3 BBS5 LRFN1 FAM171A2 DBNDD1 PIK3CD PDLIM5 SGO2 DCUN1D3 ENDOD1 HOMER3 CARD10 CDR2L RASGRF2 ETV1 KCNMA1 COX16 MTCL2 DUSP6 DSEL INSYN2A SMTN PLK1 TMEM121 TNIP2 DCXR ZNF516 POLR2C TOR4A ACACB WDR26 ADAT3 NOMO3 DOCK4 USP30 TMEM238 ABHD6 SGK1 MROH6 MAP2K6 TLNRD1 TCEAL8 IFIT1 THSD4 SNPH EID2 HRH1 BCL7C LMBRD2 VANGL1 AGTRAP EFR3B ITGA5 ATP5F1D ZCCHC24 MCTP1 HSPA1A CLCN4 ERCC6L DCAF5 GK SPATS2L NECTIN1 ZBTB7A FBXL14 LRP11 FHOD3 HMGA1 PREB KBTBD6 PRR7 BAG3 FGF5 SFRP1 ALDH7A1 RNF19B BMERB1 SMG8 BAK1 PLEKHG5 SAP30L PDCD1LG2 ECI1 PDE4B SOX9 CENPV C6orf120 B4GALNT4 TMEM158 TMEFF1 PLIN2 TMEM165 FANCM SPNS2 SLC33A1 PITX1 IL11 CLDN12 MAML2 PLD6 INSYN2B BTN3A2 PNP DHX57 SPINDOC PALM2AKAP2 ULBP3 RANBP6 STK17A L3MBTL3 GEMIN4 SH3PXD2A STAM2 PIM3 BUB3 ZNF318 ADD3 STAMBPL1 FCSK PTPRU DYRK2 LRCH1 CLMN ZNF358 SPRY4 SEMA3A STIMATE MCL1 MMP15 BLOC1S4 ST3GAL6 KIAA1217

Column: 41420_2022_818_MOESM2_ESM.xlsx-Table_S1-Unnamed_4
Caption: increase in the expression of 734 genes after treatment with apatinib (Fig.1A and Table **S1**)  Supplementary Table
Genes (272): PTGER3 F2RL2 CHRNB2 GRID2 SSTR2 LEPR CTSG GZMA GABRA2 TAAR9 GABRA1 ADCYAP1R1 C5AR1 LHB AGTR1 SSTR5 TSHR P2RX3 GABRG1 GABRB2 GHSR CHRNB4 CHRNA4 P2RX4 HRH1 MC3R NMUR2 SSTR1 TAAR5 HRH3 GABBR2 F2RL3 NTSR2 TSPO PRLHR S1PR3 CHRNA2 S1PR1 HTR6 PTGER2 FSHR CALCRL GRIA3 NPY2R PTGIR GALR1 GRIK2 NPBWR1 P2RY11 GRIK1 DRD5 F2 ADRB2 ADRA1D NPY5R CHRNA3 CHRM2 GRID1 PLG HTR2B ADRA2C ADRB3 PTGER1 MTNR1A P2RX1 GABRB3 HTR7 CHRNG MLNR HTR2C GRIN3B GABRA5 GRM6 MAS1 S1PR4 TAAR2 GRM8 NMBR THRB GIPR NTSR1 CHRNB1 PRSS3 PTGFR SCTR CHRM5 MC5R GABRE OPRK1 GABRA6 PTAFR TACR2 GALR2 PRSS1 MCHR2 GABRB1 LPAR1 GABRR1 CHRM1 PTGER4 GRM4 CCKBR CYSLTR2 TAAR8 GPR156 CNR1 ADRA1A CHRNB3 P2RX6 GRIN2D GRIN1 CRHR1 HRH2 OPRD1 P2RX5 VIPR2 CCKAR TAAR1 DRD2 ADRB1 GCGR HTR1A LEP P2RY4 AVPR1B CALCR TSHB GABRA3 BDKRB1 DRD4 EDNRB PRL NPY1R GRIA4 HTR4 TAAR6 FPR1 P2RY10 CGA S1PR2 LPAR4 NMUR1 GRIN2A BRS3 TACR3 GRM2 GABRG3 UTS2R CNR2 LTB4R GHR GRIK5 GRIN3A FSHB RXFP1 P2RY13 TRHR DRD3 GRM7 HTR1F KISS1R GRIN2C SSTR4 NPY4R GRIK4 GABRQ MC4R ADORA1 ADRA2B FPR3 VIPR1 PTH1R TRPV1 TBXA2R GPR35 S1PR5 HCRTR2 ADRA1B CHRNA10 MCHR1 P2RX2 AVPR1A CHRNA1 ADORA2B RXFP2 GRIA1 FPR2 GALR3 EDNRA P2RY6 PARD3 CHRND AVPR2 TACR1 F2RL1 OPRM1 HTR1D ADRA2A PTH2R MC2R THRA GPR50 GABRA4 ADORA2A F2R GH2 GABRG2 OXTR CHRNE CHRNA7 LPAR6 PRSS2 CHRNA9 CHRM4 HTR1E GLP2R MC1R ADORA3 GHRHR GLP1R HTR5A PRLR LPAR2 GRPR NPBWR2 GRIK3 HTR1B CSH1 GNRHR OPRL1 CHRNA6 GRM3 P2RX7 GRIN2B GPR83 GABRD HRH4 PTGDR P2RY14 GRM1 GABBR1 HCRTR1 AGTR2 DRD1 GLRA3 NR3C1 GLRB P2RY1 CYSLTR1 GLRA2 APLNR MTNR1B CRHR2 CHRNA5 GRM5 P2RY8 LHCGR BDKRB2 CHRM3 LTB4R2 GH1 HTR2A GABRR2 SSTR3 C3AR1 GRIA2 P2RY2 LPAR3 NPFFR1 NPFFR2 GLRA1 GABRP
